Source: Rummagene, which extracts columns of genes from supplementary tables. Genes are given as human symbols even where the study used another organism, and not in the table's order.

Genes (67): AHRR, AKT3, ALPP, ANPEP, ARID5B, ARRB1, ATP9A, AVPR1B, CAPZB, CBFB, CDKN1A, CLDND1, CNTNAP2, CPAMD8, CPOX, CRTC1, CSRNP1, EDC3, ETS2, ETV6, F2RL3, GALNT7, GFI1, GNA12, GNG12, GPR15, GPX1, HNRNPA1, HOXA7, HTT, HUS1, IER3, ITGAL, ITPK1, KCNQ1, LIM2, LRP5, LRRN3, MIDEAS, MOB3A, MYO1G, NAV2, NCF4, NFE2, NFE2L2, NOS1AP, PDZD2, POLK, PPP1R15A, PRSS23, PTGDR2, PTK2, RARA, SDHA, SEMA7A, SKI, SMIM3, SNED1, STXBP4, TIAM2, TMEM51, TNRC18, VARS1, XYLT1, ZC3H3, ZMIZ1, ZNF385D
Column: 13148_2017_387_MOESM1_ESM.xlsx-Table_S1-Unnamed_1
Caption: For the **1**  Basic information of genomic data for 151 smoking-related CpG sites. Table S2 List of 1396 significant SNP-CpG pairs in discovery panel. Table S3 List of 246 significant SNP-CpG pairs in validation panel. Table S4 Results of regression analyses for 246 SNP-CpG pairs in validation panel. Table S5 Estimate changes of smoking status (never/current smoking) between models with and without adjusting for mQTLs. Table S6 Impacts of mQTL-smoking interaction on the methylation levels of corresponding CpG sites in 949 participants (never/current smoking). Table S7 Associations of 192 mQTLs with active smoking indicators. Table S8. Associations of 192 mQTLs with all-cause mortality. (XLSX 263 kb)

Genes (36): AHRR, ALPP, ANPEP, ARID5B, AVPR1B, CDKN1A, CNTNAP2, CPAMD8, CRTC1, ETS2, F2RL3, GFI1, GNA12, GNG12, GPX1, HOXA7, IER3, ITGAL, KCNQ1, LRRN3, MIDEAS, MYO1G, NCF4, NFE2L2, NOS1AP, PPP1R15A, PRSS23, SEMA7A, SNED1, STXBP4, TIAM2, TMEM51, TNRC18, VARS1, XYLT1, ZC3H3
Column: 13148_2017_387_MOESM1_ESM.xlsx-Table_S3-Unnamed_1; 13148_2017_387_MOESM1_ESM.xlsx-Table_S4-Unnamed_1

Paper: PMC5561570
